Paper: PMC7733260
Source: Rummagene, which extracts columns of genes from supplementary tables. Genes are given as human symbols even where the study used another organism, and not in the table's order.

Column: 12943_2020_1293_MOESM3_ESM.xlsx-Proteins-Unnamed_2
Caption: proteins, including CYCLINL1, but not m6A mutation in primary bone metastatic P-18 cell (Fig. **2**)  Additional file 3
Genes (73): RARS1, MTHFD1, RACK1, TUBA1C, PUF60, VGF, ALDH3A2, PKM, IARS1, CFL1, HSP90AB1, ABCE1, EIF4A2, ESR1, LMNB1, LONP1, PRDX2, TUFM, SUZ12, PLS3, CDK19, HNRNPM, TMPO, HSPD1, NDUFS1, RPL4, SLC25A6, SLC25A13, SAMHD1, SDHA, ATP5F1A, EIF4A1, EEF1A1, ATAD3A, RPL6, RPS3, PPIA, HSPA1B, CCNL1, TUBB3, ISOC1, TUBB, HSPA5, CPT1A, ACTG1, TRIM28, TCP1, PCK2, LMNA, EEF2, MCM7, EZH2, HNRNPK, RPN2, RPN1, PRDX1, HSPA9, PHB2, PDHB, ASNS, CCT3, UQCRC2, IMPDH2, GSR, HSPA1L, HADHB, FARSA, PHGDH, CTNND1, MCM3, IARS2, CAND1, RUVBL1

Column: 12943_2020_1293_MOESM3_ESM.xlsx-Proteins-Unnamed_8
Caption: proteins, including CYCLINL1, but not m6A mutation in primary bone metastatic P-18 cell (Fig. **2**)  Additional file 3
Genes (70): ACTA2, TRMT2B, AHCY, EEF1A1, ACTG1, XRCC6, PKM, CFL1, TXN, HNRNPK, CNN3, CRKL, MYH9, SNRPD1, HSPA9, HSD17B10, CCNL1, EEF1G, TCP1, CTPS1, ATP5F1A, PPIA, PDCD6IP, SUZ12, GMPS, HSPA1L, UBA1, IBA57, PLS1, PCCB, HAT1, RNPEP, RPS3, CCT2, MTHFD1, NOSIP, FARSB, PRDX4, EZH2, CAPZB, HSPH1, ACLY, RCC2, ATP5F1B, PRDX2, PRPSAP2, CCT8, CHEK1, H1-2, PRPS2, PHGDH, GSR, PRMT5, CLTC, UBLCP1, KHSRP, TUBB, ESR1, CDK19, PAICS, UBE2S, USP7, HSPA8, LRRC47, HSP90AB1, SDHA, PFAS, UBA52, XRCC5, PRDX1
